Gene lists read by software from the paper's tables and supplementary files (Rummagene). Names were converted to human gene symbols, whatever the organism studied; row order is not kept.

Genes (5): FUCA2 FUT8 POFUT1 POFUT2 POFUT4
Column: v1.xml-Table_2-Unnamed_0

Paper: PMC5376218
